Gene lists read by software from the paper's tables and supplementary files (Rummagene). Names were converted to human gene symbols, whatever the organism studied; row order is not kept.

Genes (12): CD68 MSH2 MSH6 CD86 CD8A PMS2 PTPRC CD274 CD4 CD163 DNMT3A MLH1
Column: 13402_2023_885_MOESM17_ESM.docx-0-Antibodies

Genes (1296): IFNA1 TFRC REPS1 ABCB1 TNFRSF13B FANCB FAP OAZ1 HEY1 CD37 IL1B IL1RN CASP7 BRCA1 MAGEC2 EP300 H3C8 MAP3K8 LILRB1 SLC11A1 BAX CARD9 POLR2H CREB5 NFE2L2 RASGRP1 HLA-DMA IRS1 IL27 IHH STAT6 SELE MRE11 COL4A3 NTRK1 IL24 FZD2 IL34 KYAT1 C9 NTHL1 PRKACA GOT2 TBL1XR1 CD2 VEGFA HELLS ISG15 IL15RA MYB ELK1 ROCK1 NOS1 PPP2R2B CD3D ALDOC SETD2 PASD1 ILF3 PTPN11 ZEB2 SDHA BLVRA PPP2R3A CTSW CCRL2 ASNS IFITM2 PRLR FANCF TMUB2 TNFSF4 ERCC6 NDUFA12 IRF7 NDUFA13 IGLL1 SMARCA4 DIPK2B ELOB IFNL2 CDKN1A TNFRSF10B LAMC3 CFI SERPINB2 ESR1 IL32 MS4A4A BCL2A1 TRAF6 LAMP3 NOG SLC25A1 FUBP1 ZNF205 CACNA1G NPM2 RIPK3 PARP12 HLA-DOB COL17A1 SMC1A NGFR CDC25A PTCD2 DLL4 CACNA2D1 PSMB8 SOD2 CCL24 IL6 FZD6 DEFB1 TGFB3 IL5RA FUT7 NKX2-1 POLB ATOX1 TERT BMP4 TSC1 AKAP1 IL1A GZMA BCL2L1 SELENOK FCGR1A CIC TBC1D10B CUL1 SPN MAPK11 ACSF3 MSR1 TFDP1 TBK1 HERC6 CCR4 CTLA4 PSEN2 FEZ1 STAT5B CD28 MNAT1 NR3C1 CBL TNFRSF14 LRP2 ADAM12 MAP3K12 PRKCA CSF3R H3-5 SIN3A GDF6 FOXM1 CYBB TNFSF18 IRF1 CDKN1C C1R SHC2 CARD11 CD19 COL4A5 FANCC ITGAL VSIR HOXA10 ATG5 DLL1 BRD7 CCL18 SNAI2 MED12 DAB2 TXN2 ITGAM ENTPD1 PARP9 PKMYT1 CSF1R PSMB5 POLD1 CD55 SELPLG COL5A2 NDC80 CALML3 HLA-DQB1 CCND3 CD8A FLG APOL6 ACTB BMP7 RAD51C BCL10 KRT14 FZD3 TLK2 ZBTB20 TFEB DDB2 KEAP1 MYCT1 FANCE LY6E CLEC4A CDH1 WNT4 IFI35 HHIP CCL28 LBP UQCRQ ARG2 CCR1 RAF1 WT1 PLA2G1B CD69 CD24 CDKN2D ITGA9 STAT2 LGALS3 VTCN1 MSH6 PRKACB WNT11 MMP3 RUNX3 EIF4EBP1 FGF10 NODAL PTCRA CDK4 BST2 FZD7 BLM KRT10 F13A1 TAB1 CD244 PPARGC1B SP1 PALMD CENPF OLR1 CD14 SOST CD7 LDHA ALKBH3 PC IL11RA NFATC1 C5AR1 PDGFRB FUT5 NDUFA11 RET XRCC4 ERBB2 PLAT PTPRC EPOR RICTOR TNFSF8 FLNC PDCD1LG2 IFIT3 TPR PLD1 PPBP TNFRSF1A GLUL PMCH MEFV NCAM1 PYCR3 GADD45A INHBA NFATC2 PRR5 FGF19 FGF3 IFNAR2 PIAS4 BRD4 SBNO2 ARNT TNFSF13 HLA-C UBA7 CASP1 SLC39A6 MDC1 PCNA ABL1 FASLG SFN TP53 POLR2D CD84 RANBP2 ITGA2B COX6B1 MAP3K14 E2F4 EFNA1 NTF3 PDGFD H3C10 CX3CR1 DDX43 GPT TBP POU2AF1 APP CT45A1 MAP2K1 ITGA3 IL18R1 TTPA GPC4 RHOA CD4 COX4I1 REL MAPK8IP1 PLK1 CD48 ORC6 SPRY4 EZH2 ADH6 RPLP0 PCK1 NKD1 MAGEB2 PPP3CA FANCA BST1 NDUFB7 LIG4 TAPBPL IL33 WNT5B SPANXB1 CDKN2B FOLH1 TIGIT CACNA2D2 LILRB4 SMO ITGAV LY9 SIRT4 BAMBI SPIB NDC1 ATP5ME IKBKE ASPNAT SF3A1 RELB NDUFB1 GBP4 GPSM3 NDUFB8 NKG7 KLRG1 PYCARD NR4A3 RIPK2 TLR3 H3C2 ITK TREM1 CAMP GOT1 PLA2G3 SGK1 LRRC32 SIX1 IFNAR1 TYMS MSRB2 PTEN ZEB1 PSMB10 LRP1 BRD3 IGF2R ITCH TNFRSF11B CTSS STK11IP GRB7 CTAG1B PMEL NOS2 PEBP1 CEACAM6 MAF CDKN1B STAT3 NUMBL TMEM163 IRF9 HLA-A HLA-DPA1 CTSL FGF9 WNT10A RSAD2 IL18RAP PPARG AXL CD79B MMP9 EBI3 TNKS HLA-DMB XCR1 ICAM2 TLR4 FGF7 SERPINA1 BMP6 GZMB GTF3C1 KIT IL2RA MCAT TYMP DTX4 MPL CDK1 PFKFB3 MAGEA12 MLLT3 EIF5AL1 HLA-DQA2 AKT2 NOD2 PSMB7 MRC1 SRP54 CD6 CASP10 ANKRD28 OAS2 FEN1 CDK6 ANXA1 IL23A YTHDF2 RAD21 ITGA4 AREG SKP1 HOXA11 SETBP1 OTC BRAF MAPT SLC16A2 JAM3 CDC14B KIF2C ASPG CEACAM1 TBXAS1 SMARCB1 CASP9 FUT4 BRD2 BMP8A SPA17 CD1B PBX3 NKX3-1 MAP2K2 HNF1A NFKBIE CDC7 IL17RB TNFRSF1B C6 ATG7 OASL PRDX5 SRR APC HLA-DRB5 ANP32B IL11 KRT7 HLA-B C1QBP NDUFA2 ROPN1 TRAF2 RPS6KB1 U2AF1 JAG2 RAG1 FGF20 GNAQ PTCH1 MAD2L2 WNT2 HPGD CXCL11 FGF11 GZMM MME SFRP4 PRKAR2A S100B PLA2G6 TRIM21 TAP1 RAB7A NUF2 UQCR11 PTTG1 RAC3 DKK2 TNFSF15 FANCG COL27A1 TNFRSF10C WNT16 CCL5 MCM7 NFAM1 JAK3 S100A7 CXCL12 NCOR1 OAT CCL2 LAMP2 FOXA2 PMS2 ANGPTL4 IFIT2 TICAM1 CASP8 TTR MAP3K1 FZD1 LY86 C4B CD247 IFIT1 TAF3 CPSF7 CD53 COL11A1 SFRP2 WNT7B CACNG6 TRAF7 RIPK1 HMGB1 NT5E ZIC2 SMAD4 MFGE8 CD81 B2M COL4A4 DNMT3A CDH5 MAGEC1 SERINC3 NFATC3 HK1 CTCFL MAPK8IP2 WIPF1 FGFR4 SIRPB2 SPRED1 OLFML2B PHGDH SLC7A5 TCF3 TPM4 IRAK1 CD3G PSMD7 TNFAIP6 APOM APLNR TNFSF13B HCK BRCA2 NUPR1 MCM4 MYC JAK1 TAPBP CX3CL1 CES3 FPR3 PARP4 GIMAP4 SOCS3 THBD DKK4 SLC16A1 PLA2G4C RGMB TIRAP PLA2G10 CEBPA APOA1 HAVCR2 IL7R IL20RA AKT3 ISG20 C5 API5 THEM4 HLA-G NFIL3 RELA LEPR ATG12 MEN1 NCOR2 PLCB1 FCER1G FCRL2 SPINK5 SERPING1 IL1R2 TLR7 CD22 ATF1 PUM1 GNA11 PITX2 GRIN2B FYN PDGFA ROBO4 ITGA7 ECSIT IRF5 AMER1 PGF CDKN2A VEGFC SOCS2 SUV39H2 TOX NRAS HLA-DOA CEP55 FPR1 TGFBR1 BMP5 PTPRR GPX1 HSD11B1 LAIR1 IFNGR2 CD33 MAGEA4 DKK1 HDAC6 TRAF1 POLR2J TACSTD2 NDUFB10 CXCL9 CACNA1E PAK5 AXIN1 CST2 CXXC4 CXCL8 CACNA1C GNG7 ENO1 AMH CD8B MAP3K13 UQCR10 SLAMF6 JAK2 H2AX PGM2 NEFL SLC2A1 HSD17B8 HSP90B1 JUP SH2D1A TPTE GLUD1 CFP LY96 LDHB SAMSN1 TLX1 AMBP ALDOA PCK2 EHHADH ELANE WNT10B HDAC10 PTGER4 MAML2 KRT18 EPCAM GZMH NF1 IFI27 PRKAA2 ERCC3 ATG10 TTK FLT3LG CDC14A PECAM1 APOA2 TNFSF10 MRPL19 ITGB4 APOC3 CMTM4 LAG3 CACNA2D3 IDO1 TMEM140 CD63 CDH11 NECTIN2 COL4A6 C2 L1CAM CD59 CD96 MIA RFC4 SLAMF1 MEF2C C1QA BBS1 CDC20 NFKB2 ST6GAL1 MICB WIF1 OAS3 BAIAP3 PPP2CB SEMG1 FGF8 SAA1 LTB PRMT8 SMC3 MFNG WDR76 CD163 WNT6 GZMK MX1 IRAK2 KLF4 FBXW7 GPI CSF1 AURKA TAP2 NDUFA1 CYLD SNAI1 MR1 LEFTY2 MAP2K4 STK11 NUP107 PPP2R2C HMGN5 NDUFS7 POLR1G TNFRSF8 HDAC3 FGF14 RPS6 PLA2G4A HPRT1 COXFA4L2 IL1R1 SPINK1 RASA4 SERINC1 PSAT1 NASP ANGPT2 GBP2 GABPA PDGFRA NOD1 SMAD9 CDC25C NFKBIZ APOC2 WRN CR1 NDUFA7 ACTR3B RNF43 CD74 WNT3 CD5 GIMAP6 ERG BATF3 CHEK2 ICAM5 SKP2 IFT70A CDC6 C3 PTTG2 TNFSF14 ANLN SAMD9 PGPEP1 EGR2 MIB1 PDZK1IP1 CDH3 HSPA2 CAMK2B MUTYH CACNA1D MCAM MARCO PSPH AXIN2 ELMO1 TLR9 RELN FAAP24 SLC1A5 FANCL ABCF1 PRUNE1 FGF2 MKI67 RPS27A SFXN1 TNF BMI1 REN SF3B1 PSMC4 CCNA2 SYK NDUFB4 TNN DUOX1 FLT1 NDUFB11 RPL7A DTX1 BAD RAD51 FCER2 DNAJC14 CCNB1 AURKB ACVR2A CD40 PLCG2 S100A9 CD180 MRM2 GNG4 MTF1 RBX1 PLA2G4F PYCR1 DSC3 FLNA EIF2AK2 NANOG GLI1 INPP5D IL12A COX6A1 JAML CCL8 CCL4 MAPK10 EWSR1 S100A8 IL19 OPN3 CXCR6 PML CMKLR1 PAK3 ERO1A MSH2 IL15 PKP3 MLF1 TNFSF9 FN1 ETV1 PIK3CA SPOP DACH2 TNFRSF9 TXK PURA GSK3B EPM2AIP1 TREM2 ADA SLAMF7 CLEC5A GADD45G LILRB2 TIAM1 CLEC14A POLD4 RAC1 BIRC7 SHC3 BCL2 SH2D1B PFKM DSP RORA ACVR1C MICA EXO1 PBK PSMB9 WEE1 GBP1 TUBB CD70 PDCD1 F2RL1 MERTK LTK IL10RA RBP4 CDC25B BAP1 APOB HDAC11 C3AR1 UBE2C GATA3 GLS VEGFD HIF1A TMEM45B HLA-DRA HLA-F TLR2 CD300A DAXX ITGA1 BATF BTLA CKLF HRAS IDH2 RFC3 ADORA2A CLEC7A PLCB4 MBL2 RAC2 FGF12 FGF22 TSPAN7 TSLP SMPD3 BIRC5 SRSF2 GTF2H3 HES5 NCF4 CREBBP TOLLIP TLR5 CSF3 UBC PKM CCNE2 MTOR NLRC5 PRF1 MIF FOSL1 TWIST2 NGF F12 PRKDC EGFR HDAC2 EFNA3 HDAC4 PPARGC1A IRF2 LGALS9 CD46 XPA TMPRSS2 ZBTB16 MPO BAG1 COLEC12 CD164 BIRC3 CGAS LAMP1 PIK3R2 ITGB6 ITGB7 CACNA1H MYBL2 ASCL1 SIRPA LILRA1 CD1A TGFBR2 PBX1 FGF4 IL6R RIMKLA STAT1 TECR HMGA2 IKBKG ETS2 SREBF1 FZD4 ATP2A2 KDM5C THY1 KMT2C TNFRSF25 EIF2B4 PAX5 PPP2R1A GLI3 HMGA1 FGF16 MASP2 TCL1B RNLS HLA-DRB3 PAX8 CCL19 CXCL6 SOD1 COMP PVR TNFRSF17 GPX4 SELL NDUFA6 MELK KDR CFD MET HACD2 HAMP LRP6 ATP5F1D IL36R PSMB2 ENG SSX4 ITGAE NOTCH2 KAT2B ARID1B ARG1 IL1RAPL2 RIGI PBRM1 BID NDUFS8 ICAM1 EPHA2 SERPINB5 FST KRT1 AFDN PRC1 CNTFR HHEX TWF1 ME2 PPP3R1 LCK MAP4K2 ZAP70 CLU TLR1 TANK TNFSF12 BRIP1 CHEK1 RASGRF1 CD276 ITGB1 CD1E IL13RA2 IL1RAP ITGB2 CR2 NID2 IFIH1 LAMA5 CBLC BDNF IL2RG ULBP2 C1QB CSF2RB AKT1 RBL2 LCOR LAIR2 ITGAX IL12RB1 MCM2 HLA-DRB4 NEIL1 APH1B IL22RA1 TWIST1 IL20RB BAGE COL11A2 EGF TP73 SIGLEC1 NOS3 PIK3CD GNG12 LYN CCR5 SRD5A2 MLH1 RUNX1T1 PRKAR2B HLA-DPB1 MCM5 CDKN2C DDIT4 CTNNB1 FGF23 RPL23 OSM CCR6 GMIP LYZ SOCS1 CXCL10 MAPK1 KLRK1 PRKCE FH FGF17 SH2B2 CREB3L1 HLA-E MCL1 SOX11 SOX2 CD83 NSD2 FGF13 OAS1 PLA1A LFNG KMT2D POLR2A IFI6 SMAD2 MAGEA1 CD34 CD80 HDAC5 FOXO4 CDK2 IRAK3 IL21R IL2RB MBNL3 AQP9 BCL6 DNMT1 STING1 BTK HGF NLRP3 RRM2 GNLY PRKCG ITGB8 TNFRSF18 RASGRF2 CD209 CXCL5 ETV7 LAT E2F1 MUC1 RPTOR BCOR POU2F2 HLA-DQA1 VCAM1 NRDE2 TIE1 GATA1 IGF1 PTPN5 HDAC1 KITLG MASP1 CACNB3 DTX3L TOP2A RIN1 SERINC5 WNT2B IFI16 SMAD5 CFB JADE1 TNFRSF11A RAD52 IFITM1 IRAK4 CD68 PRKACG FAM124B PRDM1 NAT1 CLEC4E STMN1 C8G MYCN NPM1 POLE2 CHUK COX5B MUC4 P2RY13 H3-3A SOS2 ICAM3 TRAF3 C1S MS4A6A CD274 CD3E CD36 IL17RA TNFRSF13C IL16 TICAM2 RORC ALKBH2 GRB2 UBE2T CD38 AKR1C4
Column: 13402_2023_885_MOESM20_ESM.xlsx-Sheet_1-gene

Paper: PMC11090934
